Paper: PMC12741155 (part 1 of 2)
Gene lists read by software from the paper's tables and supplementary files (Rummagene). Names were converted to human gene symbols, whatever the organism studied; row order is not kept.

Column: Table1.xlsx-S2-symbol
Genes (1795): MOCS2, PLA2G2D, NDUFA10, ATP5MC3, B4GALT6, TCN1, PLA2G4C, DPEP1, ETFDH, PRKAR2B, SRD5A3, CSNK2B, ADIPOQ, LIPT2, PHGDH, PNPLA7, GCSH, PIK3R3, PPM1K, MOCOS, G6PC2, BDH1, NUDT7, RPS27L, ADRA2C, RDH11, STARD4, SNAP25, MED31, GPC4, PTGR2, ST3GAL2, SLC6A8, PITPNM1, FLAD1, SLC16A3, ACSBG2, NDUFA5, NDUFA12, B3GNT3, PSMD7, PIPOX, HPRT1, PAICS, ADCY8, IYD, NAGLU, RPL36AL, STARD6, PLA2G6, GC, SCP2, GNG11, SPTLC1, MMACHC, ESRRA, CYP21A2, PANK1, ACAD10, KYAT3, MED25, HACD3, OAT, PAOX, MOGAT3, PARP9, NDUFB1, CARM1, ATP5MG, CPT2, OAZ1, MOGAT1, HAO2, ALDH3A2, DTYMK, ABHD5, GNAS, HAL, PSMA4, CCN2, GPD1, GALE, CSPG4, PANK2, IDUA, FABP7, AFMID, LRP10, SDC2, ASPA, PPP2CB, DCTD, GPX4, PSMA1, PRKACA, CHST11, DDO, FOLH1, ELOVL7, ENPP2, TK2, PHYH, SPTLC3, ESYT1, GMPS, SQOR, LIPI, PSMF1, AK2, ARSH, RPS6, EXT2, MCEE, ETFA, ACSBG1, PIK3C2A, ACSL5, MED28, ST3GAL6, GGT5, PON3, B4GALT3, MAPDA, SLC45A3, ACACA, RPL22L1, RAN, RPS12, FASN, MLX, ENTPD5, CDIPT, RAPGEF3, BGN, DPEP3, GNG2, LPCAT4, RPE, PARP10, GPHN, PRKD1, NDUFB4, AKR1B15, IMPDH2, SLC44A1, ATP5F1A, NQO1, PRSS1, FAR1, SMARCD3, GDA, NT5C, SLC35D2, PLCB1, RPL11, HACL1, APOA4, GALC, OSBPL2, SLC26A2, GLRX, PLEKHA8, RPL27A, VKORC1, ACP6, STARD5, SLC44A4, NDUFB7, CYB5R3, COX19, APOC3, SLCO1B3, ABCB4, ALDH1L2, IL4I1, TSHB, TECRL, PNPO, AGXT, MED18, TMEM126B, BCHE, MTHFR, FAH, COASY, BAAT, FOLR2, CAT, AKR1A1, SCD, RPL29, TPR, BST1, GLP1R, GNB3, SLC2A14, AP2A1, SDHB, RPL7, NFYA, SMPD4, GDPD1, POMC, SCAP, GYS1, SLC35B2, TMEM86B, KCNJ11, PANK3, COX11, PPARGC1A, PGD, MGAM, PSMC6, NDUFV2, RPL3, NUDT16, RPL4, LIPG, ADSS1, BHMT, DCTPP1, MTRR, GYG2, VAMP2, RPS8, NUP210, TCN2, LGMN, SMPD3, SH3KBP1, CHST3, INSIG1, PPT2, ME1, ATP5MC2, NNT, GNB1, LTC4S, ACSL3, NDUFA7, GNB4, UMPS, ACAD8, PCYT1B, FDPS, MED16, OGN, PDHA1, MED30, RPS11, RBP1, NDUFAF2, UQCRH, GLTP, RPL37A, CSNK2A2, ADCY3, HS3ST4, CHST14, RPL32, CKMT1A, PPP2CA, COX6A1, ARSK, TPTE, CYP4F11, RPL23A, PNPLA3, PPARGC1B, SLC25A5, GAA, ACOT4, PIK3CB, PSMC5, SLC5A5, PPM1L, RPS5, PLD4, RPS27, ADPGK, SYT5, TPH1, GNG3, SGPP1, DHCR7, PSMD12, TEAD3, SORD, FPGS, MARCKS, PDPR, GCG, GSR, PSMD11, PSMA8, ST3GAL1, GLUD2, SUMF2, SLC19A2, GSTO2, CHKB, CMPK1, APIP, GNGT1, SULT2A1, AKR1C3, CYP1A1, UQCRC2, A2M, LPL, HSPG2, PYGL, PSPH, SLC25A10, TXN, MAPKAPK2, TBXAS1, RPIA, DGAT2, PNP, DIO2, ACER2, PIK3C3, CDO1, SLC25A4, UGCG, GART, RPS29, AIMP2, PRPS1, ADSL, NDUFB5, LCLAT1, RPS26, OSBPL6, NHLRC1, COXFA4, TXNRD1, PTDSS1, HSD17B4, RPLP1, FH, CYP1B1, MMAA, RPS10, FBP2, LDHAL6B, ADSS2, RPS18, MAN2B1, PARP4, ABHD3, AADAT, HAS2, GPAT4, GPC3, APOA2, MANBA, ACOT9, SCLY, ALDH6A1, GK, BCO2, ACHE, INPP5K, CYP11B1, ASS1, HK3, NUDT12, UGP2, KDSR, THEM4, SLC5A4, TIPE3, MVD, GLA, PRKACB, CPNE7, MTMR14, GK2, DBI, PIK3CA, HS3ST6, PRKCA, OAZ3, TDO2, PPP1CA, AKR1B1, CPNE1, SLC10A2, LRP2, ARSJ, BCKDHB, NUP42, PSMC4, ACOT2, HSD17B13, PGAM2, SLC46A1, PIK3R5, SMOX, TACO1, OCRL, PEMT, PNMT, TM7SF2, PCCB, CYP8B1, NCOR1, GNG4, LHPP, NEU2, B3GNT2, NFYC, SP1, RPL7A, PLEKHA5, DAB1, INPP5D, TTR, PSMA3, SLC25A15, SERINC4, INSIG2, RPL26L1, GGT1, HSD17B7, HYAL1, DCT, ACSL4, GDPD5, PNLIPRP1, TYRP1, ALDOC, NDUFB6, HS6ST2, PTGS2, GAMT, TEAD4, GCKR, MBOAT1, GADL1, MVK, ALOX5AP, GPC2, ACAA2, ITPR3, HS3ST2, PPARG, SLC16A1, OTC, COX16, CRAT, LPCAT3, PON1, RPS13, DEGS1, PSMB1, SUMF1, ENTPD8, PSAT1, NDUFV3, PSME4, NUP153, SLC3A2, PAPSS2, NUDT9, SACM1L, ALOX12B, HS2ST1, GNB5, QPRT, SLC27A5, CRLS1, DDHD1, LRP12, PSMD9, NADK, CYP2C19, AMY1A, NUDT19, SLC35B3, DECR2, BHMT2, NUDT1, HPD, PSMB3, MTM1, CYP2C9, STAR, LPA, ACOT12, HPSE2, ASAH2, PAH, HAS3, PSMB10, SLC25A16, PRKD2, LRPPRC, PSMB8, DHCR24, AWAT1, AGPAT3, SLC23A2, LPCAT1, GPD1L, GBE1, GCAT, ELOVL5, LMBRD1, CHST7, NDST3, NDUFAF4, CACNA1C, TNFRSF21, ETNK1, TRIB3, ASRGL1, GALT, FAAH2, OSBPL7, NDUFA1, AP2A2, HDLBP, PHKB, NEU1, APRT, RPL39L, OSBP, CKM, SERINC2, LTA4H, CSPG5, RPL10, GUK1, ALDH9A1, MTHFD1L, PLAAT4, AGRN, TK1, HIBADH, SEC24A, ZDHHC8, PSMD6, UCP3, SLC6A11, MTF1, GPT, COX4I1, HPGDS, FGF21, UGT8, SLC23A1, RPLP0, HS3ST3A1, CPT1A, CARNS1, NCOR2, PLA2G2F, SI, ACSL1, LDHAL6A, CYP4A22, NDST1, HACD4, ACOX2, IARS1, CACNA2D2, AK7, MTHFD1, EP300, HAO1, NDUFA13, ALDOB, MED24, EXT1, SERINC3, PSME2, SEH1L, FABP6, SLC25A27, NUP88, OXCT1, RPL38, SDHC, PLA2G3, TGS1, RPS19, NUP54, LIPK, RPL35, PFKFB3, PLA2G1B, PIP5K1A, ABCA1, ABHD4, TALDO1, NCEH1, ENPP7, FMOD, NDUFB11, PLD6, PSMB4, BBOX1, ARG1, CREBBP, NDUFB2, DLD, FITM1, NAALAD2, ACAT1, PCSK5, AKR1B10, KYNU, ABCC1, IMPDH1, CLTA, RUFY1, MAT1A, PTEN, AGMAT, ACAN, NCAN, LIPN, RORA, KCNB1, PHKA1, CAD, CEPT1, RPSA, CHDH, XYLB, HADHB, PSMC3, APOC2, SGPL1, KYAT1, PLA2G2E, SLC44A2, PSME1, ATP5PO, PRKAB2, SLC5A6, TECR, COQ2, PDSS1, PRKAG2, NEU4, SLC25A32, SHMT1, HPSE, DLAT, NDUFC1, NDUFS2, RELN, FABP2, STS, PRODH, OSBPL5, MED12, ITPA, LALBA, LYVE1, DEGS2, TRAP1, APOA5, HSD17B2, L2HGDH, LPIN1, COQ9, DDI2, ENTPD7, ENO3, NCOA6, PIK3C2B, PSTK, RPS15A, PLAAT2, PKLR, ABCC8, NUDT5, PSMB5, PHKG2, AKR1C2, WWTR1, MMAB, ALDH1A1, DCN, DDHD2, GNPAT, PLIN2, GCK, DGUOK, ABCD4, HACD1, HS6ST3, AGK, GATM, MED13, ARNT, AANAT, NDST4, PNPLA8, NMNAT1, SLC45A2, PSMD4, RPS28, HYAL2, PYCR1, RPL36, ACAD11, CEMIP, HYAL3, DGAT2L6, PTGES3, AGXT2, ALDH4A1, FDX1, VLDLR, OCA2, PGK1, FFAR1, NT5C2, COX5A, CYP39A1, OAZ2, BMAL1, TBL1XR1, ADHFE1, PDZD11, DLST, MED13L, PITPNM2, SLC25A1, B3GAT2, RPL24, CERT1, AOX1, SLC7A5, ARSF, ARNT2, PCSK6, INPP5E, ACAT2, CACNA1E, NAPRT, ABCG1, ENTPD2, SURF1, VNN2, FDXR, GPAT2, TEAD2, DPYS, LPIN3, PPAT, AMDHD1, UCK2, RPL37, CHAT, PCSK9, PRKAR1A, GPC5, RPL34, TST, MTMR1, NUDT15, SLC25A21, ELOVL6, EPRS1, SAT1, PNPLA6, HSD17B8, PPP1CB, B4GALNT1, ALDH3B2, AUH, PLD3, NUP35, SDHA, PSMD5, DGAT1, GUSB, ALOX5, PLA2G2A, PHKG1, GLUL, RPS3, PRELP, CYP2J2, PI4KB, ACSS3, RFT1, SDC3, PLAAT1, CYP19A1, UBB, HSD3B7, PCK1, GRHL1, SLC25A2, PLEKHA1, AKR1D1, HMGCR, KHK, ECHS1, RPL3L, RPL35A, CYP4A11, SGMS1, SREBF1, LSR, CHST1, BCKDK, TKT, COX6B1, PCYT1A, AMD1, LHB, CACNA1D, UBIAD1, ATP5PF, AHCY, GNG12, CYP11A1, ARF1, MAN2B2, HADHA, NPAS2, COQ5, GLCE, SLC19A3, HLCS, HS3ST3B1, MBTPS1, VAPB, RPL13A, SLC25A11, DSEL, ALAS1, B4GALT2, HSD17B14, ENTPD6, MED1, SIN3B, KCNG2, AKR1C4, PSMD13, GAPDHS, ETHE1, CHSY3, MRI1, RPS27A, DHODH, OMD, AMY2B, APOA1, SYNJ2, RAPGEF4, SIN3A, CHD9, STAB2, AHRR, NUP205, NUP50, COX5B, GNB2, TPTE2, RPS20, FITM2, ACOT13, HEXA, MOCS3, ADIPOR2, AGPAT2, PRKD3, PTPN13, OSBPL8, RPS4Y1, ENTPD4, VKORC1L1, ECSIT, SLC2A3, ALDH3B1, HIBCH, RPS14, NUP62, LSS, PLA2G5, RPL18A, MTMR7, APOM, PSMD14, GNG5, PLTP, BCAN, GPX2, VAPA, GLYCTK, ITPR1, ADCY7, PYCR2, GALNS, PSMA7, TIAM2, NDUFB9, FDFT1, FABP4, GLB1, STARD3, SGMS2, MCCC1, GCLC, NUP160, MTMR3, NCOA1, ACADVL, GMPR, HNMT, GMPR2, MCCC2, CSGALNACT2, GLUD1, ENPP6, UQCRC1, ABCG8, SLC6A7, CYP2R1, PIKFYVE, FABP5, HAS1, INS, AP2B1, PSMB7, SMPD2, CYP4F22, LIPM, LIPC, DCXR, THRSP, PPP2R1A, CYP1A2, SRD5A1, PARP14, DPEP2, CSGALNACT1, GLS, HSD17B1, GPIHBP1, CYP4F2, CCNC, NAGS, FADS2, FYN, ACOX3, NADSYN1, COQ7, DDC, MED17, ATP5F1C, OSBPL3, PTGES2, SQLE, GSTZ1, BSG, IDH3B, SMPD1, CACNB2, GNAQ, RRM1, BMX, PHKA2, CHKA, ABCC3, PLA2G4D, SDC1, APOC1, CLTC, PIK3R2, THRAP3, ADO, B3GALNT1, TYR, ENPP3, PDP1, OSBPL1A, RPL10A, CGA, PLA2G12A, PARP6, PLAAT3, NUP133, GYG1, NR1H4, RPL13, NT5M, SAR1B, NDUFS5, NEU3, ACADSB, AMPD3, PSMC1, BPGM, ADI1, AKR1C1, ATP5F1B, ACOT1, PHOSPHO1, COX8A, RPL9, LRP1, NUP98, PNPLA2, LMF1, PPCDC, RARS1, KARS1, LRAT, PIP4P1, SDHD, AGPAT1, PC, KCNS3, ADIPOR1, ETFB, CYP2C8, UBC, SLC26A1, LDLR, CSAD, ADK, SLC25A20, ALB, TPO, AP2S1, MTHFD2, RPL22, PSMD3, PSMD2, CPS1, CYP27B1, NUP107, MED22, HADH, ALDOA, ACOXL, ARSG, RAB4A, NNMT, ACLY, GNS, RPL15, GALK1, CALM1, GBA2, MED8, PITPNB, PSMC2, NCOA3, MCAT, GNAI2, SLC2A2, ARSA, PRPS2, PFKFB2, INPP5J, PARP16, ALDH7A1, PLEKHA6, ACOT8, B4GALT7, RPL23, MED15, HAGH, ACSM6, ADCY2, CDA, ATP5PD, NDUFA3, MTHFD2L, CBR1, PTGR1, CTPS2, STK11, SLC25A19, PFKFB4, PISD, MOCS1, DBH, CPTP, CRYM, TYMP, ACSF3, ORMDL3, GNG8, GCGR, UPB1, ENTPD3, CREB3L3, AHCYL1, TMLHE, RGL1, NUP85, B3GALT6, P4HB, PPP1CC, LCT, ALDH18A1, HACD2, PIK3CG, SPHK1, ARSL, SEC24C, CPNE6, ALOX15B, AMN, IDH1, AGL, CYP46A1, PTGES, MED23, IVD, SOAT2, NDUFS7, GNGT2, SEC24D, B3GNT7, INMT, RPS24, RPL14, PDP2, NDUFA9, RPS16, CES3, GPC1, LPCAT2, PFKFB1, RPL5, HSD11B1, NUP58, LDHC, ATIC, GPT2, PSMD10, IDH2, CD320, GNPDA2, TPH2, HSD3B1, LARS1, PARP8, KERA, SLC16A8, ATP5ME, NUP188, B4GALT5, POM121, COQ6, ATP5F1D, PSMA5, FAM120B, PI4K2A, GNA14, EHHADH, MTMR6, CACNA1A, CHST6, PAPSS1, CYP2U1, ELOVL1, RPL21, NUP93, CNDP2, HMGCLL1, NPC1L1, ADCY5, SLC27A3, GCDH, STARD7, PDHB, HSD11B2, NT5C1B, CYP4F3, SGSH, RPS17, PIK3R6, IDO1, CYP27A1, SLC37A4, B3GAT1, PLAAT5, PFAS, SCO1, CHPF2, ABCG5, RPL12, CIDEC, RPS25, SMS, LIPE, LIPF, PPP1R3C, SCD5, INPPL1, LIPJ, UCP1, NMNAT3, MYLIP, HMGCS2, PECR, ALOX15, B4GALT4, RPL26, AGPAT4, HGD, NUP37, ARF3, PLA2G4F, TIPE2, VAC14, MED21, IDI1, ACO2, MBTPS2, CD36, GPI, ENOPH1, AK5, NDUFS3, RPS23, TBL1X, MLXIPL, NDUFA2, PPCS, ACP5, SERINC1, NDUFAF1, TREH, PPARA, OSBPL10, SRM, ASAH1, AZIN1, CHST15, CYP51A1, ACADL, LMF2, LCAT, ETNK2, AIMP1, SLC44A3, ACER1, MMADHC, CYB5A, DDX31, ELOVL2, ACBD6, CYP24A1, CYCS, PLA2R1, INPP5F, SCO2, GYS2, NR1H3, XYLT1, GPC6, CTRB2, PGM1, ELOVL4, NUP214, ACAD9, PTGIS, PSMB6, RPL30, PSMD8, ACBD4, MTR, ATP5PB, DAO, CACNB3, SLC44A5, PRKACG, BCO1, SLC25A12, TAT, ODC1, INPP4A, COX7C, GNAI1, OLAH, RPS15, NDUFA11, HSD3B2, CDS1, NME1, GNG10, CERK, NAXD, PDK2, PNLIP, RPL18, UPP2, RAB14, PCK2, APOF, CS, AMPD1, UCK1, UST, ADCY6, RPL8, CBS, PPP2R1B, ADCY4, UQCRFS1, SREBF2, FBP1, FHL2, RPL28, ENPP1, RPS4Y2, GOT2, GNMT, GLB1L, STARD3NL, MBOAT2, PSMA6, LDHA, LDLRAP1, CYP11B2, PLIN3, GCLM, CHIT1, FABP1, SGPP2, CHST13, PSMB11, ESYT2, SLC10A1, PPARD, CPT1B, HEXB, CBR4, EEF1E1, AP2M1, DMAC2L, UBA52, PIK3C2G, STXBP1, NRF1, PMVK, NMNAT2, CHPF, DMGDH, NME4, LIPT1, PGK2, STARD10, ARSI, ENO1, GNA15, ARL2BP, MID1IP1, COX18, ACOX1, AMY2A, MED26, PITPNM3, NDUFB10, ITPR2, NCOA2, NUDT13, PEX11A, ADCY1, INPP4B, MMUT, TPI1, SEC23A, RPS7, GDE1, MOGAT2, BCAT2, NDUFB3, DUOX2, G6PD, CROT, IDH3A, VCAN, VNN1, COQ10A, ADCY9, GOT1, SLC25A17, ACBD7, SOAT1, SLCO1B1, IDI2, NDUFS1, SLC19A1, MED29, MTMR2, PIP4K2B, COQ3, MED27, LPIN2, PNPLA5, HGSNAT, BDH2, AACS, GLO1, ACSM3, CTRB1, CKB, DHTKD1, MED4, MLYCD, PRKAR2A, NDST2, HMMR, ST3GAL3, CUBN, ACSL6, CTRC, NR1H2, NDUFA8, CKMT2, HS6ST1, GPAM, DIO1, SUOX, COQ10B, CRYL1, ANGPTL3, LPGAT1, SLC27A2, POMP, PLEKHA2, KCNC2, UQCR11, PPT1, PGM2, SLC5A2, AMT, NDUFB8, MGLL, ACADM, ALDH1L1, RAB5A, SUCLA2, PLA2G4A, GDPD3, UQCR10, D2HGDH, PLIN1, LDHB, ESYT3, SEC24B, PLCB2, NME2, PTGDS, IDS, PTDSS2, AASS, EEFSEC, CSNK1G2, RFK, ARL2, CD44, PDK3, MED7, FAU, SECISBP2, FABP3, NMRAL1, ANKRD1, PLEKHA3, EPM2A, NUP155, NR1D1, CEL, ARSB, GNA11, PLD2, MTMR4, GBA1, RBP2, AGT, ST3GAL4, PLCB3, AAAS, GLS2, ACOT6, MFSD2A, SLC25A6, NDUFV1, SLC22A13, HPGD, UQCRB, SARDH, CETP, PIP5K1B, ACACB, ENTPD1, BCAT1, TPK1, MTAP, RPL17, SLC5A1, FURIN, PDSS2, PTPMT1, PSMB2, PLA1A, PRKAA2, SLC9A1, PIP4K2C, PLEKHA4, PANK4, CDK19, PLBD1, NPC2, B3GNT4, DHFR2, MED14, PI4KA, ACAA1, LIPA, G6PC3, CHSY1, ORMDL2, LRP8, RPL36A, CYP7B1, RXRA, PNPLA4, LUM, RPL41, NUP43, FADS1, CDK8, B3GAT3, NDUFC2, G0S2, PIK3R4, SLC2A5, CD38, FABP12, RPS9, NT5C1A, APOB, ABCB11, HS3ST1, SLC5A8, MED11, LIPH, CH25H, PYGM, HK1, NSDHL, AMACR, AWAT2, DERA, SHMT2, GAPDH, STX1A, NDUFS6, MBOAT7, NDUFS8, EBP, APOC4, CPNE3, SLC5A9, CTSA, SLC25A13, SERINC5, CLOCK, PSMB9, GGPS1, B4GALT1, PCBD1, ABCC5, SLC5A3, HMGCS1, AASDHPPT, ATP5MC1, KPNB1, XYLT2, NDUFAF3, ACER3, ACOT7, CHST12, RPL31, PGS1, NDUFS4, PIP5K1C, HDAC3, OGDH, ACBD5, MED19, COX7A2L, ATP5MF, AKAP5, MTHFS, BMP1, GLIPR1, OSBPL9, ATP5F1E, RPS3A, CYP7A1, TH, CHRM3, ADA, HS3ST5, NPC1, RAP1A, UQCRQ, SPTLC2, DIO3, PSAP, AGPAT5, PSMA2, SLC2A1, EPHX2, RPS2, ACADS, THTPA, AK1, RPLP2, QDPR, HSD17B11, PGAM1, PDK1, IDO2, PSME3, XDH, TNFAIP8, CHIA, FABP9, HDC, RRM2, PLA2G10, RPL6, GRHPR, PPP2R5D, ALPI, PSMD1, IDH3G, MED10, SCARB1, ELOVL3, PLA2G4E, SDC4, DUOX1, BTD, ALOX12, MED9, NDUFA6, LIAS, PFKP, TYMS, TIPE1, ENO2, CLPS, APOE, PCYT2, GPCPD1, CSNK2A1, PDHX, RPL39, PLD1, HMGCL, ARSD, HK2, GNG13, SLC27A1, NUDT18, RAE1, SLC25A14, PDK4, CHST5, MDH2, RPL19, IQGAP1, RPL27, CYP17A1, ORMDL1, GNG7, ASMT, SLC2A4, NAXE, PRPS1L1, PLB1, UCP2, MTTP, FIG4, RBP4, YAP1, PIK3R1, BCKDHA, GM2A, KMO, PIK3CD, CHST9, ASL, SEPSECS, MED20, FAR2, GPD2, CHST2, ARG2, PCCA, SLCO1A2, CYP4B1, NUBPL, LBR, COX7B, CAV1, ASPG, CARNMT1, PNLIPRP3, DBT, GPX1, UROC1, RRM2B, FAAH, DARS1, DSE, PRSS3, NFS1, SUCLG1, HSD17B10, GNPDA1, ACMSD, CDS2, PDXK, ACSF2, DHFR, THEM5, POM121C, CYC1, RPS4X, RPS21, MED6, SUCLG2, MAN2C1, CTH, RANBP2, UPP1, ABCD1, NT5E, ACOT11, PI4K2B, NFYB, AHR, SELENOI, ASNS, ANGPTL4, AGPS, DPYD, SPHK2, CHPT1, SLC5A10, HSD17B3, PFKM, PRKAR1B, PCTP, PGLS, DUT, DECR1, FTCD, GLDC, PON2, COX6C, CIDEA, MDH1, PIP4K2A, RPL10L, ADRA2A, PYGB, AMPD2, TEAD1, HSD17B12, DCK, NDUFAB1, PYCR3, GSTO1, SYNJ1, ARV1, SLC6A12, PTGS1, G6PC1, PFKL, NAMPT

Column: Table1.xlsx-S5-symbol
Genes (2171): CTSA, LHPP, OXA1L, STARD10, PSTK, MMS19, LTC4S, D2HGDH, AWAT2, MBOAT1, NUP155, PRSS1, DAO, NME4, MMACHC, CDK8, SLC25A32, AGXT, PLCG2, GNG7, MT-CO3, APOE, SPR, PIK3CG, PSMA3, GNG2, RPL28, RANBP9, B4GAT1, IMPA2, ASPNAT, RIMKLB, KHK, KCNS3, SUCLG2, ST3GAL3, NCOR2, PYCR2, POMC, AZIN2, NUDT13, SMOX, LDHAL6A, RPL19, WASL, ACSM2A, NMT1, CSPG5, PRXL2B, ST3GAL6, HIGD1C, LIPI, B3GALT5, OSBPL8, MT-ND1, TMEM126B, MMAB, NUP54, CYP4F3, TMEM126A, TKT, SREBF2, ACADM, SGPP1, GNA11, MBTPS2, ADSL, IDS, TXN, IMPA1, CYCS, AGPAT3, GNG4, TPST2, PIK3R1, PLIN1, INPP4B, NUP93, PCTP, PANK4, ALOX15, SLC52A1, DNPH1, SLC2A2, SREBF1, PSMA2, ACO1, SDC4, PHYH, HSD17B13, PRKAR2B, GGCT, LYPLA1, TGS1, GNPDA1, KERA, CYB5B, ADH1A, SLC25A21, ACSF2, HS3ST6, AMDHD1, STX1A, NDUFA12, MPST, SULT1E1, RIDA, CDK19, SGMS2, NUP214, QPRT, ITPR3, NT5E, FBP1, FECH, NOSIP, CYP3A7, MED28, GSTA1, FIG4, SLC6A11, HS3ST5, MED9, ACSL3, FUT7, MAEA, HPRT1, MAPDA, SERPINA6, FXN, PSMD11, NDST3, GPX1, CCNC, GYS2, EBP, ACBD5, RBP2, TMLHE, ALOXE3, AGXT2, MT-CO1, GNG13, PDSS1, NUDT15, MPC1L, LBR, HK1, THTPA, RPS29, PDK3, NUP160, SLC25A10, G6PC2, PAICS, SLC2A1, MCCC1, COXFA4, OSBPL3, B3GAT3, IDUA, COX5B, AGMAT, CYP4F12, SLC27A5, NUP210, MFSD2B, GLUD2, FUT9, TIAM2, NOSTRIN, ABHD14B, UGT1A1, LIPE, SAT1, NQO2, GNG5, CYP1B1, ARSH, HAS1, AKR1C3, MARS1, ENTPD6, SGMS1, PLA2G3, PON2, RAPGEF3, DBT, UBA52, ACOT12, INPP5K, PNPLA7, CERS1, ADH1C, GLB1L3, ECHS1, NDUFB10, GOT1, ACSM6, RPP14, MAOA, G6PC1, NDUFAF1, SLC25A28, COQ2, MGST3, GPD1L, OTC, HMGCLL1, NHLRC1, BCAT2, PET117, PLIN2, MED26, RAN, MCAT, RPS27L, PGK2, MAN2B2, UCKL1, MTMR2, MTHFD2, SLC25A14, AK5, GALE, HMOX2, VNN2, PIP4K2A, NDUFA7, AADAT, PYGM, PPCDC, NME3, PET100, CD38, ABHD3, SLC25A13, PPP1CB, ADH5, RPL3L, FUT4, PLAAT1, CYP3A4, RPS24, CYP2J2, NDUFAF3, HS3ST1, PSMD13, STARD5, RPL39L, PAOX, GSTK1, MSMO1, SLC25A16, PDP1, CYP51A1, SEC24A, SLC44A2, BCAN, NQO1, TMEM177, RPL10A, MLYCD, SLC6A12, HSD17B8, PTGES3, DGAT2L6, IPPK, AACS, FH, PRKAB2, ABCC8, COQ7, ETFB, PTDSS2, PPOX, SDHC, HSD17B4, RPL30, DSE, KMO, RPS8, PLEKHA2, ARSL, CH25H, CYP27A1, GSTM1, ALAS1, DIO3, RPL24, AKR1C2, SLC51A, TECRL, ACADVL, ACOT11, MDH2, TH, MED11, XYLB, PLA2G4C, NDC1, MTARC2, LRAT, PPP1CC, CHST12, ADRA2C, CACNA1E, INPP5F, ENPP6, SRM, CACNB2, FAAH2, PIP5K1C, B4GALT2, PSMB5, UBC, STK11, COQ10B, TIPE2, MT-ATP6, SLC35D1, NMNAT3, GSTA2, MED4, GALC, NEU2, PRKCA, AK6, NEU4, DDHD2, PRKD3, DEGS1, PRKAR2A, FMO3, RPS27, PCYT2, RPLP0, PHKA1, CYP7A1, ATP5MC1, TNFAIP8, AKR7L, STXBP1, PRKACA, NR1H3, EHHADH, TBL1XR1, FAH, SPTSSB, GBE1, SCO1, HPDL, BCKDK, NMNAT1, FABP5, CYP17A1, G0S2, TSHB, RRM2B, DARS1, IDH3A, EEFSEC, GAL3ST1, GLP1R, NFYB, UQCRFS1, PGM1, SGPL1, CTRB2, ACMSD, SIN3B, CDO1, OSBPL5, ALDH1L2, CEPT1, MPC2, SLC45A2, ADCY8, TTPA, PLA2G6, TYR, SDS, CYP1A2, RPL13, PSMB1, SLCO1A2, ABHD5, ASPA, UROC1, PODXL2, RPS28, ABCC3, ARF1, PLIN3, PLA2G4D, AGPAT2, SBF1, CERS5, GLO1, IARS1, LARS1, CNDP2, DIO1, ABO, ORMDL3, GRHL1, CYP26B1, ORMDL2, SLC27A2, PCCA, GPI, NUP50, SLC7A5, ACSM5, ECI1, CYP2S1, ETFDH, ATP5MC3, HACD1, NCOA1, PYCR1, GNAI2, GMPS, APOA1, RPS15, RMND5B, CLPS, OAZ1, COX6A1, ADCY1, GGT5, BTD, PPP2CB, ITPKA, PLCB3, AGPAT5, NPAS2, UGT1A5, CHST7, HSD17B1, ACP6, ABCC5, ABHD10, SHMT2, CHAT, NDST4, SC5D, ACOT4, MARCKS, GCSH, GPX4, ENTPD4, CHAC2, HACD4, FABP6, ACY3, LGMN, CHST9, PRKAG2, NDUFS4, NUDT8, AK1, MED6, SPNS2, VDR, COX19, AOC3, CYP3A5, HIBADH, CYP4B1, ENTPD3, MTHFD2L, PLCH1, SDHD, NSDHL, NDUFC1, NADK2, COX18, PSMB4, ATP5F1B, UQCRH, LYRM2, UGT2B7, COX8A, XYLT2, CDIPT, PTGIS, MTMR1, UXS1, HSPG2, SLC25A4, RAE1, CD44, SLCO1B3, GNPAT, ENTPD8, FFAR1, CSNK2A2, SDSL, HYKK, SMARCD3, COX10, ENO1, SQOR, SYNJ2, PRKAR1B, LPIN3, CHST5, NCAN, SUMF1, NDUFA5, PHKG2, PCBD1, MT-ND2, PLCH2, MED30, GALK1, PARP4, RTEL1, ADCY7, GPC5, CHPF2, B3GALT1, UGT1A7, ENTPD2, PDZD11, OXCT1, RXRB, FDX2, AMPD1, NDUFA9, PLA2G4B, PSMC1, CALM1, PLAAT5, SLC23A1, SGSH, ALDH3A1, ENO3, GLYATL1, NCOA2, HLCS, CYP46A1, PRKG2, SYNJ1, PNPLA4, PEX11A, CYP2C9, BCO2, SLC19A2, HDC, HAS2, PPA1, GPC4, ACOX2, RANBP2, SCD, HK2, TBL1X, PIK3C2G, FABP2, GSTA4, UGT2B10, GNAS, HS6ST2, MINPP1, HPSE2, PPP1CA, OSBP, FDPS, APOC2, PIK3C3, SRD5A2, ELOVL4, PSMD8, NUDT16, NAGLU, INPP4A, BPNT1, CYP7B1, AK7, RPS3A, DUOX2, SEC23A, MED25, BRIP1, RPL26, OAZ3, PPARA, SAMD8, PCYT1A, SDHA, HPSE, CMBL, NDUFS1, ME1, TIMM21, NDUFAF4, CHKB, FABP9, SGPP2, HKDC1, PDHA2, PECR, NDUFB6, SLCO2B1, DCTPP1, CBR3, ME2, PNPLA5, B3GNT7, RPL35A, LPL, OSBPL1A, RPS16, UGP2, ACACA, GLUD1, FLAD1, ACOT7, CERS3, RPL17, CACNA1D, STARD7, PSMD7, UCK1, CYP8B1, PFKFB3, ABCB11, NT5C, PSMC4, UROS, ALB, ACER1, CMC1, PGM2L1, NAGS, SRD5A1, GID4, PI4K2A, NOS3, PIK3R5, SDC3, KARS1, CYP21A2, ATP5PB, RPL22, BMAL1, SLC5A5, ACAD11, SLC25A18, PTGES2, MED7, PYGL, CYP2R1, ALOX12B, GALNS, HIGD2A, PITPNM3, AK4, NAT1, UQCRC1, UCP1, DUT, GLS, COA1, MMAA, TYRP1, NADK, ENPP1, RPS19, ATP5F1A, GSTZ1, MED15, TBXAS1, PLD6, FMO2, GBA1, UQCR11, ELOVL1, ACSM2B, PMVK, GSTO1, RPL5, PPP2R1A, DHCR7, ALOX5, PPT2, CYB5R3, NMT2, POMP, RPL32, GUK1, MPC1, MTHFR, RPL10L, IYD, AOC1, MGST2, CYP4F8, PPARGC1B, SPTLC3, GDA, INS, XDH, SLC6A7, PGLS, DCAKD, GSTA3, HEXB, TPK1, PIK3R6, NUP188, MTMR4, PHOSPHO1, CA1, THEM4, ADCY4, ABCA1, NAALAD2, CA5A, RPL9, PLEKHA3, TECR, SULT1A1, PI4KB, AGPS, ACADSB, TXNRD1, GNB3, GPAT4, COQ9, SURF1, PSMD12, IMPDH1, HIGD1A, MED24, UQCC1, SEC24C, ATP5F1E, UQCC6, HSD3B7, RAB5A, PSPH, ISCU, FAU, DERA, SPHK2, ITPK1, UPB1, SULT1A2, PFAS, SEM1, NDUFA2, RPLP2, ADI1, RFK, MTF1, NR1D1, CPNE1, ENPP7, PPIP5K2, UGT1A9, COQ4, FAAH, RPS6, RAB14, CKM, GNAQ, COX4I2, PDPR, SERINC3, NT5C1B, CA14, SLC22A13, SULT2A1, PNKD, ACOT9, NDUFA11, GNB4, B4GALNT2, ASL, CES3, SLC46A1, BLVRA, PGK1, LIPH, GPAT2, B3GALT2, ADK, AS3MT, PLA2G15, VAC14, DHTKD1, CACNA2D2, DUOX1, PLAAT2, GDPD3, PYCR3, GLYATL2, PLAAT3, LHB, DNM2, PARP6, RPL41, NT5C1A, AMPD2, CYP11A1, RAB4A, PON3, RPS7, PARP8, CA5B, PFKM, UGT1A8, LDLRAP1, ATP5PD, EEF1E1, GLIPR1, TK2, NDUFA8, RORA, DDO, GDPD1, LCLAT1, ACSF3, SEC24D, AIMP1, RBP1, CACNA1A, HAGH, ANKRD1, PDSS2, NT5M, OSBPL6, TK1, PRKD2, NDUFB7, B3GNT4, RPL4, FOLH1, NAMPT, LPIN2, ACAT1, NUBP2, RPL39, RGL1, GCHFR, MTHFD1L, AHCYL1, ASS1, CA4, GK3, PLA2G2E, PDHX, FBP2, PPIP5K1, ALDH3A2, ADH6, PSMB2, APOB, COX5A, ETHE1, ARSG, AFMID, CSAD, GNGT1, GUSB, EP300, PARP14, APRT, POM121, PRODH2, ABCB7, EXT1, ADSS1, PPARD, ECSIT, ITPR2, STARD6, BHMT2, PRODH, FMOD, GDPD5, PSMC6, AKR7A2, RPS27A, DMAC2, PLA2R1, ACSL4, TACO1, LTA4H, BPGM, CA6, MTRR, KCNG2, MVK, UGT2B4, NDUFS8, ADCY9, LMBRD1, GMPR, B4GALT4, RPS2, NUDT10, SLC44A1, ACSM1, ENPP2, FAHD1, LDLR, ARNT, PLCB4, PTGR2, RPS11, RPE, RPL8, RPL18, PFKFB2, HAO1, PCK1, APOA4, HSD11B1, CS, RPL35, SUMF2, PTEN, TYMP, NDUFAF2, LRP1, AKR1B15, IP6K2, SAMHD1, GPCPD1, NDUFV2, CYP19A1, OSBPL10, SLCO1B1, SCLY, ACER2, RPL13A, SUCLA2, PRELP, TST, HSPA9, CKMT1A, SLC37A1, PLA2G2F, CHD9, NT5C2, G6PD, DDAH1, PDP2, PLCB2, LETM1, PGAM1, UGT2B15, GNPDA2, RPL23, KYAT3, IVD, PI4K2B, NUDT19, TAT, HSD17B7, RBP4, HSD3B2, ASNS, CERT1, SPTSSA, SDHAF2, DCXR, ADCY3, CYC1, BCKDHA, CHPF, COQ6, RPS4X, UGT3A1, ACSL5, COASY, DCN, UBE2I, CYP2U1, NAXD, NUDT12, ADRA2A, GNAI1, HSD17B3, UGT2B17, IDH3B, MOCS3, GADL1, TIPE3, SULT4A1, RMND5A, ME3, CBR1, PIP5K1A, CIAO1, GSTT1, PTDSS1, ADPGK, COX14, SLC25A20, DECR1, HSD17B11, GAPDHS, EPHX1, RPS17, FUT1, CYP2F1, PLA2G12A, HMGCL, GK, CHSY1, MIGA1, ALDOA, GYG2, ATP5PF, NDUFAB1, AHR, CERS4, RAB5IF, SLC5A8, COX11, CSNK2B, PARP16, FABP3, GMPR2, LDHC, PTS, PDHA1, STARD4, UROD, PRKAR1A, PPT1, ACP5, AK2, MT-CO2, FDX1, MED31, AZIN1, MED17, HELZ2, PGAM5, ENPP3, IDO1, GYS1, ACBD7, RPL27, PLPP2, FA2H, CEMIP, RPL27A, GLCE, GSTM2, HAS3, PANK2, SLC36A4, HAL, AIMP2, GC, BHMT, HSD3B1, MTMR10, CYP4F11, GLB1, IMPDH2, HS3ST2, DDHD1, ATIC, FITM2, ACADS, QARS1, A4GALT, ALDH1A1, CA3, ACAA1, GBA2, HILPDA, ADO, AKR7A3, MAPKAPK2, PLA2G4A, CSGALNACT2, MTMR9, ESRRA, SPHK1, ACSS3, SDHAF4, MED21, PSMD1, KCNC2, ETNK1, MBOAT7, RPL38, SULT6B1, CYP1A1, SLC25A12, RPS20, PPP2R1B, FPGS, SLC25A19, ABCC2, NRF1, NMRAL1, ACAN, AGK, POR, ATP5MK, CYP4A22, HS2ST1, PSMA5, SMIM20, MMUT, MTARC1, HDAC3, QDPR, TMEM223, MLXIPL, UBB, PPP2R5D, B3GNT5, PTGES, HCCS, HSD17B14, ISCA2, B4GALT6, PARP10, NUP133, AK9, DSEL, SRD5A3, GPAM, ENOPH1, PCYT1B, NEU1, NME2, ACSL1, ACACB, KGD4, PHGDH, CSKMT, TYMS, NUP85, GNA15, CD36, CKB, TMEM186, RPS9, ACSM4, AKR1E2, IDH3G, ALPI, UCK2, PLA2G2D, SLC5A6, DLD, SELENOI, B4GALT3, NUBPL, MTHFD1, KYNU, ELOVL6, COQ10A, CPS1, INPP5D, THEM5, ACSM3, SULT1A4, NDST2, SLC9A1, CHST1, SULT1B1, MFSD2A, CDS1, ELOVL5, NEU3, PEMT, PIK3C2B, VAMP2, PLD4, CHKA, OCRL, PHKA2, TPI1, PI4KA, PSMB3, SLC25A51, NUDT9, ABCC1, NMNAT2, GPIHBP1, SLC25A44, AGPAT4, SERINC1, UQCRC2, COMT, RPL36A, PNPLA6, INPP5B, DGUOK, CACNB3, TCN1, ARSJ, RPS10, ACBD4, RPLP1, IPMK, MIGA2, GSTM5, CHST11, B4GALT7, CMPK1, ODC1, MOCOS, GNG12, NDUFAF6, PRPS2, ACER3, PITPNM1, HNMT, ARSK, RPL15, OSBPL2, FADS1, GRHPR, ELOVL7, COX7A1, KCNB1, DPEP1, PNLIP, CGA, ASAH1, TAFAZZIN, MDH1, MCEE, OGDH, GGT6, HSP90AB1, CSPG4, PIK3C2A, NUBP1, PANK1, CHST14, KCNJ11, GBA3, NUP205, PNMT, ATP5MG, CYP2E1, GLA, GART, APOM, NFYC, INPP5J, RPS12, PDHB, MED14, ATP5PO, CYP27B1, CBR4, CYP2D6, NFYA, CYP2A7, RPL10, HADH, CARNMT1, GPX2, MGLL, DPYD, MIOX, GNB5, NDUFB5, CHP1, RPL37A, SLC10A2, GSTM4, GALM, NDUFV1, UCP3, MGST1, ALDH3B2, SQLE, SLC35B3, DCTD, SUCLG1, B3GAT1, INSIG2, ACY1, BCKDHB, AWAT1, BDH1, BCAT1, RPL36AL, GCLM, ADPRM, PLA2G10, IDO2, AMACR, NDUFS6, COQ5, NUP58, CTPS2, NAT2, OMD, UQCR10, RETSAT, PRKD1, GPD1, RIMKLA, HACD3, COX6C, SLC52A3, FAM120B, MRI1, AKR1B1, NDUFB3, SLC10A1, MT-CYB, TM7SF2, CARM1, NDOR1, PLPP1, CIDEC, MBTPS1, CROT, UQCRB, CYP2C18, AIP, ADCY2, FUT6, PNPLA2, FDXR, PSMD6, NCOA6, PRPS1, NUDT4, XYLT1, CSNK2A1, CYP26A1, PSMC2, NDUFB11, KDSR, PLPP6, TSTD1, GALT, ARNT2, PIP5K1B, SLC6A8, TTR, RPS15A, PSMA6, POLD1, UQCRQ, RPL3, SPTLC1, ACOT1, ADCY5, NDUFC2, BBOX1, UGT1A3, PTGS2, HEMK2, GLB1L, GPT2, SP1, DIO2, MED10, PLCZ1, COQ3, ARSI, ALDH1B1, PIK3CA, VCAN, UGCG, PDK1, ACSS2, PIK3R3, ENTPD7, GLRX5, PANK3, ATP5MF, ETNK2, STARD3NL, TIPE1, HPGDS, DMGDH, ITPR1, IDI2, B3GAT2, SYT5, FDFT1, IDH2, SHPK, RAP1A, TNFRSF21, SIN3A, SDHAF1, OLAH, MED18, SULT1A3, DHFR2, TXN2, NUP107, NUP62, RPL11, STARD3, CDA, SLC44A4, DLAT, PLCD1, ACOT2, BDH2, KPNB1, PFKP, SLC44A3, ATP5MC2, ADIPOQ, ASRGL1, MLX, RXRA, SLC37A2, ACOX3, SLC25A11, PAPSS1, PLD3, INPP5E, SRR, SLC2A3, PFKFB4, SULT1C2, MAN2B1, PHYKPL, FADS2, UGT1A10, APOA2, PLEKHA5, ALDH9A1, OPLAH, ALOX12, ALDH6A1, SLC3A2, CYP2B6, ALDH1L1, IDH1, CYP11B2, FOLR2, ADH4, G6PC3, NCOA3, CKMT2, TCN2, NDUFS3, TPMT, PLB1, TPO, RARS1, LDHB, PLA2G5, RPS13, PDK4, LDHAL6B, ADHFE1, OAZ2, ARMC8, B4GALT1, FOXRED1, RPL26L1, GGT7, CES1, AGL, B4GALNT1, NUP42, RPL36, PPM1L, HMMR, PNPLA3, PC, ACAD8, RHCE, DHFR, CHSY3, IQGAP1, GSTM3, GCGR, PIK3CB, UST, DCT, AKR1B10, ACOXL, APIP, CYP2A13, RPL31, AMN, LPCAT4, NDUFV3, PNPLA8, ACSL6, HAO2, LUM, NFS1, FASN, GPT, ENTPD1, SEC24B, ALDH7A1, PCCB, ADA, LSS, FITM1, SERINC2, GCG, THRAP3, HYAL3, AOC2, GPS2, TRMT112, AGRN, UPP2, ABCD4, GGT1, GLDC, DMAC1, MOCS1, RBKS, PSAP, SULT1C4, TPH2, HADHB, UPP1, SECISBP2, PLAAT4, ACO2, PSMA4, NDUFS5, NUP43, LPCAT1, NDUFB2, CD320, ENTPD5, INPPL1, HSD11B2, AUH, RPS21, BLVRB, LRP12, PSMD2, DHODH, SERINC4, CYP3A43, SDC2, CYP2A6, RDH11, PHKB, ACLY, SIRT3, DTYMK, ST6GALNAC6, CHRM3, INSIG1, ACADL, NUP88, AKR1C1, PIKFYVE, MAT2B, ABHD4, PSMD14, PIP4K2C, MED20, ACAD9, HSD17B12, MVD, MT-ND4, ADH1B, NNT, GLS2, NDUFAF7, BPHL, CUBN, MBOAT2, ARSF, PRKACB, ALOX15B, PPA2, COX17, GLYCTK, NAXE, ACAA2, PKLR, PLD1, RPEL1, GAA, BAAT, RUFY1, SLC35D2, MED29, ACBD6, SMPD3, B4GALT5, CYP4A11, ALAD, PRSS3, TPH1, PGM2, PLEKHA8, NNMT, ADRM1, GLUL, ATP5MJ, ASAH2, SHMT1, FAR1, VNN1, TSPOAP1, ACOX1, LYRM4, SLC23A2, HS3ST3B1, RPIA, IDI1, STS, RPS5, GPC1, LALBA, NMRK2, AHRR, AADAC, RPL12, MED27, DHRS7B, NME1, HGSNAT, GAMT, CPNE7, BMX, CPOX, ENO2, UGT1A4, COX7A2L, ST3GAL4, SCAP, VAPA, NUDT3, ALDH4A1, SLC37A4, CHST6, COX6B2, HMGCS2, COQ8A, SLC26A1, RNLS, MED12, NDUFB8, B3GALT4, PLA2G2A, GNB2, SLC25A42, SLC25A2, HBG1, ACHE, PFKFB1, TRIB3, MED23, PGS1, TPR, FABP1, RRM1, NEK1, ARSD, PNP, VKORC1L1, MOGAT2, MORC2, CLOCK, CPNE6, PIK3R2, BST1, HMGCS1, SLC52A2, TIMMDC1, SLC25A27, ARSB, LPGAT1, PYGB, CHST3, SEC13, PTGR1, PXMP2, PSMD3, PIK3R4, GLRX, CHDH, SACM1L, MECR, SAR1B, SCD5, PSMB7, ALDOB, PSMC5, PGD, ABCB4, DBH, PLA2G4E, GATM, CTPS1, PGP, MKLN1, CA2, UCP2, PON1, PDXK, PFKL, SLC51B, CYGB, CSNK1G2, CBS, COX16, MTHFS, GCDH, RPL21, MTMR3, NR1H4, GPC3, GID8, SDHAF3, COX7B, RPS26, DGAT1, RRM2, ELOVL3, STAB2, LRP8, GNG8, PISD, NDUFB1, ISCA1, RPL37, AGMO, SERINC5, COX7C, PSMB6, ADH7, GPC6, CYP2C19, CERS6, UQCC3, ADCY6, PGAM2, CAD, SUOX, MMADHC, B3GNT2, MTMR7, DDC, AKT1, MANBA, TSPO, ACSS1, ACOT8, GYG1, ALDH3B1, DPEP2, SNAP25, NDUFA13, GNG11, COA5, UQCC2, APOA5, OXCT2, ENO4, ARF3, ZDHHC21, ADIPOR1, AGPAT1, NUP37, MCCC2, RPS18, GNMT, NUDT1, PSMA1, COQ8B, PYURF, HOGA1, LPCAT3, RPL7, MID1IP1, PLCD3, COX4I1, GOT2, PPAT, GNS, INMT, MT-ND3, BCO1, TPST1, HS3ST4, GLYATL3, PLA1A, SUMO2, ETNPPL, LDHA, CYP4F2, CPT1B, MAT2A, ADIPOR2, NDST1, SMPD1, PITPNM2, NUP153, FUT2, PLD2, FMO1, SLC19A3, NUDT11, SDC1, SLC19A1, CYB5A, MTM1, ST3GAL1, COX15, CRLS1, ERCC2, SLC27A3, PTGS1, RPL14, CACNA1C, OGN, GSTT2B, CPT1A, CRAT, SEPSECS, HPD, WDR26, GSTT2, CTH, PPARGC1A, CPT2, HACL1, EXT2, SARDH, B3GNT3, PIP4K2B, PUDP, CYP4F22, AAAS, TTC19, IP6K3, INPP5A, SFXN4, FHL2, PLPP3, GNG10, SLC25A37, ALDH2, RPL29, EPRS1, IP6K1, PAPSS2, PLCD4, GCH1, CES2, HYAL2, ACAD10, FTCD, HS6ST1, AGT, CARNS1, CHPT1, DLST, CA9, FABP7, TDO2, NDUFA6, COX20, POM121C, ORMDL1, COX7A2, CIAO2B, ISYNA1, CA7, ST8SIA5, AKR1C4, ITPKB, B3GALNT1, TALDO1, DHCR24, DGAT2, NUDT7, MTMR12, RPS3, GM2A, HS3ST3A1, MOGAT1, PPP1R3C, HK3, CA13, GPAT3, PRPS1L1, PIK3CD, CSGALNACT1, PIPOX, ACOT13, NADSYN1, CYP39A1, TRAP1, UBIAD1, DMAC2L, HADHA, NDUFB9, RPS4Y2, MAOB, OSBPL9, ALOX5AP, NDUFAF8, MED8, SULT2B1, HMBS, MTMR14, AMD1, TKFC, ARV1, MED13L, MED19, VAPB, ARSA, SORD, ALDH18A1, SEPHS2, ASMT, ECI2, ATP5F1D, MT-ATP8, SLC27A1, SPTLC2, PAH, ABCG2, HPGD, DECR2, RPS14, CIAPIN1, GLYAT, MTAP, AOX1, PKM, ASPG, HACD2, GSS, COX6B1, SMS, SLC26A2, ALDOC, PIP4P1, RPL18A, NDUFB4, B3GALT6, HAAO, CERS2, SMPD2, SLC35B2, GNGT2, PTPN13, GSTA5, ACAT2, INPP1, LYVE1, PM20D1, CYP11B1, VKORC1, SCP2, UQCC5, PPARG, MTMR8, PLA2G4F, PSMC3, MTR, NUP35, CYP2W1, RPS25, AKAP5, PLEKHA6, CHST2, CA12, PHKG1, LPIN1, AKR1D1, UGT8, RPL34, AHCY, GPC2, GCK, AANAT, STAR, HMGCR, CBLIF, PIAS4, MED22, NUP98, PRKACG, HSD17B10, HSP90AA1, OSBPL7, BPNT2, LRP10, MOGAT3, MED16, CTRB1, PSAT1, HGD, FAR2, NAPRT, GSTP1, UGT3A2, SMPD4, RPL7A, PNPO, NDUFAF5, PLEKHA4, UGT2B11, COX6A2, MAT1A, PLEKHA1, ATP5ME, CPNE3, MTMR6, PPCS, COX8C, RHD, AASS, UMPS, PITPNB, LYRM7, UGT2B28, FUT3, CREBBP, CHST13, APOC3, MED13, L2HGDH, HEXA, NR1H2, FABP12, CAV1, NDUFS2, ST3GAL5, ARG1, DEGS2, PSMA7, NDUFS7, PARP9, AMPD3, AMT, KYAT1, CIDEA, GPHN, TPTE, GSR, MT-ND6, SDHB, IL4I1, BCHE, GCLC, GK2, ST6GALNAC5, PLA2G1B, RPS4Y1, ALAS2, ITPKC, MOCS2, UGDH, EPM2A, SLC25A17, SIRT4, LRP2, CYP4V2, BCS1L, HIBCH, PLCG1, SLC44A5, ELOVL2, PLCB1, RPL22L1, AK8, RPS23, ITPA, GNB1, ST3GAL2, DCK, GNA14, CYP26C1, TPTE2, CIAO3, MT-ND5, HMOX1, NDUFA10, FABP4, HYAL1, DUSP23, ARG2, CYP2C8, OCA2, HSCB, GAPDH, SBF2, M6PR, FLVCR1, NDUFA1, PDK2, ETFA, RAPGEF4, TMEM86B, CHAC1, ANGPTL4, PCK2, MED1, SEH1L, EPHX2, PLCE1, GCKR, GNG3, BGN, DBI, ATP5F1C, SLC25A15, SARS1, NDUFA3, CHST15, GGPS1, ABCD1, AKR1A1, LPCAT2, DPYS, CRYL1, THRSP, HSD17B2, RPSA, RPL6, GSTO2, SLC25A22, NCOR1, ACSBG2, NUDT5, PPP2CA, VDAC1, UGT2A3, HS6ST3, NUDT18, NMRK1, CRYM, PRKAA2, GPD2, COA3, ESD, MAN2C1, CDS2, PTGDS, FUT5, PLBD1, RPL23A, CERK, SCO2, GLB1L2, UGT1A6, PPM1K, GDE1, SLC22A5, UGT2A1, AASDHPPT, OAT, CYP24A1, ADSS2
